Paper: PMC12685220
Source: Rummagene, which extracts columns of genes from supplementary tables. Genes are given as human symbols even where the study used another organism, and not in the table's order.

Column: pone.0326442.s003.docx-0-Liver_Tissue
Genes (14): FEM1C, FOXP3, GBP2, GPNMB, HAMP, HLA-DMA, HMMR, IKZF2, MMP7, MMP9, PLA2G7, SENP6, SOCS1, TFRC
